Paper: PMC3084853
Gene lists read by software from the paper's tables and supplementary files (Rummagene). Names were converted to human gene symbols, whatever the organism studied; row order is not kept.

Column: pone.0019426.s001.xls-publish-Gene_symbol
Caption: transmembrane conductance regulator (CFTR, all gene information - name, location, IDs - available as **Table S1**)  Information about mentioned genes (OMIM = Online Mendelian Inheritance in Man, http://www.ncbi.nlm.nih.gov/omim ). (XLS)  Click here for additional data file
Genes (62): NRG3, CFTR, MSN, HEPH, BEX1, OR4Q3, PAK3, PWWP3B, KCNG2, SLFN11, H2BW1, H2BW2, DCX, TCEAL7, FAM156A, TENM1, SSX2, TSPAN7, BEX2, SLFN13, BEX4, DDX11, SMPD3, XG, TMSB15B, XAGE3, SERPINA7, CAPN6, GYG2, PRMT7, XAGE5, UGT2B17, ANKS1B, SYAP1, TCEAL8, TRPC5, SSX7, OR4K5, KANSL1, LRP1, SH3TC1, SLFN12, OR4M1, FAM156B, NXF3, CYP2C19, STAG2, ANKS1A, MGAM, SLC66A2, CT55, ALG13, MBNL3, TCEAL5, EPHA3, SPANXN5, OR4K1, OR4K2, PLEC, NRK, OR4N2, EFHC2
